Paper: PMC9924057
Gene lists read by software from the paper's tables and supplementary files (Rummagene). Names were converted to human gene symbols, whatever the organism studied; row order is not kept.

Column: publichealth_v9i1e38371.nxml--Policy_measures
Caption: stringency of the government’s response. A higher index indicates a higher overall response level. **Table 1**  Details regarding individual and composite Oxford Covid-19 Government Response Tracker indicatorsC1C2C3C4C5C6C7C8H1H2H3H6H7H8
Genes (8): C7, C3, C2, C5, C6, RLN2, HMX1, C4A
